Paper: PMC9500213
Source: Rummagene, which extracts columns of genes from supplementary tables. Genes are given as human symbols even where the study used another organism, and not in the table's order.

Column: Table4.XLSX-Sheet1-ID
Caption: Click here for additional data file
Genes (19): ATP7A ATP7B CDKN2A DBT DLAT DLD DLST FDX1 GCSH GLS LIAS LIPT1 LIPT2 MTF1 NFE2L2 NLRP3 PDHA1 PDHB SLC31A1

Column: Table3.XLSX-Sheet1-Cuproptosis
Caption: Click here for additional data file
Genes (15): ATP7A ATP7B CDKN2A DBT DLAT DLST FDX1 GCSH GLS LIAS LIPT1 MTF1 NFE2L2 NLRP3 SLC31A1
